Source: Rummagene, which extracts columns of genes from supplementary tables. Genes are given as human symbols even where the study used another organism, and not in the table's order.

Genes (5): CBLB, GAPDH, ICAM1, ITPR3, NFKBIA
Column: DataSheet_1.docx-0-
Caption: as an internal control. The primers for candidate mRNAs and circRNAs are listed in **Supplemental Table 1**  Click here for additional data file

Genes (18): ABCB4, AVIL, BEND5, CCR4, CD40LG, CD79B, CNR2, CSF2RB, FREM2, IFNAR1, LAMP2, LPCAT2, NMNAT2, SLAMF1, SLC30A1, SULT1B1, TET2, YPEL1
Column: DataSheet_1.docx-3-mRNA
Caption: as an internal control. The primers for candidate mRNAs and circRNAs are listed in **Supplemental Table 1**  Click here for additional data file

Paper: PMC8763273
